Paper: PMC11353031
Source: Rummagene, which extracts columns of genes from supplementary tables. Genes are given as human symbols even where the study used another organism, and not in the table's order.

Column: brainsci-14-00833.nxml-Table_1-Abbreviations
Genes (63): ADA ARTN AXIN1 CCL11 CCL13 CCL19 CCL2 CCL20 CCL23 CCL25 CCL28 CCL4 CCL7 CCL8 CD244 CD40 CD5 CD6 CDCP1 CSF1 CST5 CX3CL1 CXCL1 CXCL10 CXCL11 CXCL5 CXCL6 CXCL9 DNER FGF19 HGF IFNG IL10 IL10RA IL10RB IL12B IL13 IL17A IL17C IL18 IL2 IL20RA IL22RA1 IL2RB IL4 IL5 IL6 IL7 LIF LIFR MMP10 NRTN NTF3 OSM SIRT2 SLAMF1 TGFA TNF TNFRSF9 TNFSF10 TNFSF11 TNFSF14 TSLP
